Paper: PMC9745484 (part 6 of 24)
Source: Rummagene, which extracts columns of genes from supplementary tables. Genes are given as human symbols even where the study used another organism, and not in the table's order.

Column: JCSM-13-3106-s001.xlsx-Sheet1-cluster_3
Caption: and DLK1 and inhibitors of cell cycle (CDKN1C) implicating a satellite‐like cell population (Table **S2**)  Table S2. Enrichment of snSeq clusters  Click here for additional data file
Genes (1968): A2M, AADAT, ABCA3, ABCA6, ABCA7, ABCB7, ABCC5, ABCC9, ABCD1, ABHD2, ABI3BP, ABLIM1, ABLIM2, ABLIM3, ABTB2, ACADL, ACADSB, ACHE, ACO2, ACOT11, ACOT8, ACSF2, ACSL1, ACSL4, ACSS2, ACTA1, ACTA2, ACTC1, ACTG2, ACTN1, ACTN2, ACTN3, ACTN4, ACVR1C, ACYP2, ADAM12, ADAM19, ADAM7, ADAMTS1, ADAMTS19, ADAMTS7, ADAMTSL1, ADAMTSL5, ADARB1, ADCY2, ADCY8, ADCY9, ADD2, ADGRA3, ADGRD1, ADGRE5, ADGRF5, ADGRL2, ADGRL3, ADORA1, ADPRHL1, ADSS1, AEBP2, AFAP1, AFAP1L1, AGAP1, AGBL1, AGL, AGPAT5, AHDC1, AHNAK, AHNAK2, AIF1L, AIG1, AJUBA, AK1, AK2, AK5, AK9, AKAP1, AKAP13, AKAP6, AKAP9, AKIP1, AKNAD1, AKR1C3, AKR1C8, ALAD, ALDOA, ALK, ALPK2, ALPK3, AMMECR1, AMPD1, AMY2B, ANAPC16, ANGPTL1, ANK1, ANK2, ANKH, ANKRD1, ANKRD10, ANKRD13A, ANKRD18A, ANKRD36C, ANKRD40, ANKRD44, ANKRD9, ANKS1A, ANO1, ANO2, ANO4, ANO5, ANTXR2, ANXA2, ANXA4, AOPEP, APCDD1, APLF, APOBEC2, ARFGEF1, ARG2, ARHGAP10, ARHGAP18, ARHGAP23, ARHGAP24, ARHGAP28, ARHGAP31, ARHGAP9, ARHGEF3, ARHGEF37, ARHGEF6, ARID5A, ARK2C, ARK2N, ARL4D, ARL5A, ARL6IP5, ARLN, ARMC3, ARPP21, ARRDC4, ARSG, ART3, ARX, ASAH1, ASAP1, ASB14, ASB15, ASB18, ASB4, ASB5, ASB8, ASCC2, ASIC2, ASRGL1, ASTN1, ASXL3, ATG10, ATG14, ATG4A, ATL1, ATL2, ATP13A5, ATP1A1, ATP1A2, ATP1B3, ATP1B4, ATP2A1, ATP2A2, ATP2B1, ATP5F1B, ATP5F1D, ATP5MC3, ATP5MK, ATP5PF, ATP7B, ATP8A1, AXIN2, AZIN2, B3GALNT2, B3GALT2, BAAT, BACH1, BACH2, BAG3, BASP1, BBC3, BCAM, BCAS1, BCHE, BCL11B, BCL2L1, BCL2L13, BCO2, BEGAIN, BEST3, BHLHE40, BICDL1, BIN1, BKGD, BLCAP, BLTP3A, BNC2, BNIP3L, BOK, BOLA3, BRINP3, BRMS1L, BTBD6, BTG2, C10orf71, C10orf90, C12orf42, C12orf60, C14orf132, C14orf39, C15orf40, C19orf18, C19orf47, C1orf105, C1orf87, C22orf23, C2CD3, C3orf52, C3orf62, C4orf54, C6orf136, C7, C7orf33, C8orf34, C9orf153, CA3, CAB39, CACNA1A, CACNA1H, CACNA1S, CACNA2D1, CACNB1, CACNG1, CACNG4, CACNG6, CADM2, CADPS2, CALCRL, CAMK2A, CAMK2B, CAND2, CAP2, CAPN1, CAPN13, CAPN15, CAPN3, CAPZA2, CARNS1, CASKIN2, CASP6, CASQ2, CASS4, CASZ1, CATSPERT, CAV3, CAVIN4, CBFA2T3, CBLN2, CBR4, CCAR1, CCDC112, CCDC141, CCDC169, CCDC3, CCDC62, CCDC8, CCDC80, CCDC88C, CCDC9B, CCNG1, CCS, CD109, CD151, CD200, CD36, CD58, CD96, CDC14A, CDC16, CDC42EP3, CDC73, CDH1, CDH10, CDH13, CDH15, CDH2, CDH20, CDH23, CDH3, CDH7, CDK12, CDK18, CDKN1A, CDON, CDV3, CEACAM19, CECR2, CELF2, CELSR1, CEMIP2, CENPK, CEP350, CFAP61, CFL2, CFLAR, CHAD, CHCHD10, CHCHD3, CHD7, CHML, CHRD, CHRNA1, CHRNB1, CHRND, CHRNG, CIAO2B, CIAPIN1, CIPC, CISD1, CKM, CKMT2, CLASP1, CLCN1, CLDN11, CLDN12, CLDN14, CLEC16A, CLSTN2, CLTCL1, CLUH, CMYA5, CNBD2, CNOT6L, CNTN5, CNTNAP2, CNTNAP4, CNTNAP5, COA4, COBL, COBLL1, COL13A1, COL19A1, COL1A1, COL1A2, COL21A1, COL22A1, COL23A1, COL24A1, COL26A1, COL28A1, COL3A1, COL4A3, COL4A4, COL5A2, COL6A2, COL6A3, COL7A1, COLGALT1, COLQ, COMMD7, COQ10A, COQ8A, COQ9, CORO1C, CORO6, COX10, COX17, COX5A, COX6A2, COX7B, CP, CPEB3, CPEB4, CPED1, CRACD, CRADD, CRIP2, CRK, CRPPA, CRYAB, CRYBG1, CS, CSDC2, CSDE1, CSF2RA, CSNK1D, CSRP3, CTDSPL, CTIF, CTNNA2, CTNNA3, CTNND2, CTSC, CUTC, CUX1, CXADR, CXCL13, CXXC5, CYB5R1, CYB5R2, CYBRD1, CYCS, CYFIP2, CYLD, CYP2J2, CYP3A7, CYREN, CYSLTR1, DAB1, DAG1, DAPK1, DAPK2, DCAF6, DCC, DCHS2, DCLK2, DCX, DDB1, DDI2, DDIT4L, DDX39B, DDX60L, DEMA1, DENND2A, DENND2B, DENND2C, DENND5B, DEPTOR, DES, DGCR6, DGKZ, DHRS7C, DIAPH2, DIMT1, DIPK1A, DLG2, DLG4, DLGAP4, DLK1, DMAC1, DMC1, DMD, DMPK, DNAH11, DNAJA4, DNAJB2, DNAJB4, DNAJB6, DOCK11, DOCK2, DOCK3, DOCK9, DOK7, DPF3, DPP10, DPYD, DPYSL5, DSCAM, DST, DTNA, DTWD2, DUSP10, DYNLT3, DYRK1A, DYRK2, DYSF, E2F6, E2F8, EBF2, EBF3, EDA, EDA2R, EDIL3, EDNRA, EEA1, EEF1A2, EEPD1, EFHD1, EFR3A, EGF, EGLN3, EGR1, EGR2, EGR3, EHBP1L1, EHD1, EHD2, EHD4, EIF1AY, EIF3K, EIF4E2, ELAVL3, ELF1, ELFN1, ELL, ELMO1, EMC10, EML6, EMP1, EMP2, ENAH, ENC1, ENDOD1, ENGASE, ENO3, ENO4, ENOX1, ENOX2, ENPP4, ENTREP1, EPB41L3, EPB41L4B, EPB41L5, EPCIP, EPHA7, EPHB1, EPHB2, EPM2A, EPRS1, EPYC, ERBB2, ERBB3, ERBB4, ERC2, ERF, ERGIC2, ESR1, ESRP1, ESRRA, ESRRB, ESRRG, ESYT1, ETFDH, ETV5, EVC2, EXD3, EXOC6, EXOG, EXPH5, EXTL1, EYA1, EYA4, FABP3, FADS3, FAM13A, FAM151A, FAM168B, FAM171A1, FAM171A2, FAM171B, FAM177B, FAM184A, FAM186A, FAM194C, FAM20A, FAM78A, FANCE, FASTKD1, FAT2, FAT3, FBLN1, FBLN5, FBN1, FBXL17, FBXL22, FBXL7, FBXO10, FBXO30, FBXO32, FBXO34, FBXO40, FBXW11, FBXW7, FER1L6, FGD4, FGF10, FGF11, FGF12, FGF13, FGF14, FGF6, FGF7, FGF9, FGFRL1, FHIP1A, FHIT, FHL1, FHOD1, FHOD3, FILIP1, FITM1, FKBP3, FKBP5, FLNC, FLRT1, FLRT2, FLVCR2, FMN2, FMO1, FNDC3B, FNDC5, FOS, FOSL2, FOXN2, FOXO1, FRAS1, FREM1, FREM2, FRMD5, FRMPD1, FRMPD4, FRY, FSD1L, FSD2, FSHR, FST, FTCDNL1, FUCA1, FUT9, FXR1, FXYD1, FYN, FZD4, GAB2, GABBR2, GABRB3, GABRE, GABRR2, GADD45A, GADD45G, GADL1, GAK, GALE, GALNT13, GALNT17, GALR1, GAMT, GAP43, GAPDH, GARIN1A, GAS1, GATA6, GATM, GBA2, GBE1, GBP1, GCH1, GCNA, GCNT1, GDNF, GDPD5, GFRA1, GIN1, GIPC2, GIT2, GLE1, GLI3, GLIPR2, GMPR, GNAL, GNAS, GNAT3, GOLGA8A, GOLGA8B, GOT1, GPA33, GPAT3, GPC1, GPC2, GPC4, GPC5, GPD1L, GPI, GPM6A, GPNMB, GPR137C, GPR153, GPR37, GPRC5B, GPRC5C, GPX7, GRAMD1B, GRAMD4, GRB10, GREB1L, GREP1, GRIA1, GRIA2, GRID1, GRIK2, GRIN2A, GRIN2B, GRIP2, GRK4, GRM5, GRM8, GRPEL2, GRSF1, GSE1, GSG1L, GSTK1, GSTM2, GTF2IRD1, GUCY1A1, GUCY1A2, GULP1, GYG1, GYS1, H2AC6, H4C8, HACD1, HACD2, HAPLN1, HAPLN3, HAVCR2, HDAC9, HDDC2, HECTD1, HECTD4, HECW1, HECW2, HELZ, HEPH, HES6, HHATL, HHIP, HIF1A, HILPDA, HIPK2, HIPK3, HIPK4, HIVEP2, HJV, HMBOX1, HMCN1, HMGN1, HMGN3, HMX1, HOMER1, HOMER3, HOOK1, HOXC4, HOXC6, HOXC8, HPSE2, HR, HRAS, HRC, HS6ST2, HS6ST3, HSD17B11, HSDL2, HSF1, HSPB1, HSPB2, HSPB3, HSPB7, HSPB8, HSPG2, HUNK, IDH2, IER2, IFFO1, IFI16, IFI44, IFI44L, IFI6, IFITM10, IFRD1, IGDCC4, IGF1, IGF1R, IGF2R, IGFBP3, IGFL4, IGSF1, IGSF11, IGSF3, IL12RB2, IL17B, IL17RD, IL18, IL1RAP, IL1RAPL1, IL20RA, IL32, IL3RA, IL6R, IL7, INF2, INPP4B, INPP5F, INPPL1, IP6K3, IQANK1, IQCK, IREB2, ISYNA1, ITFG1, ITGA3, ITGA4, ITGA6, ITGA7, ITGAE, ITGB1BP2, ITGB3, ITGB6, ITIH4, ITIH5, ITPRID2, ITPRIP, JAG2, JAKMIP2, JAM2, JAM3, JPH1, JPH2, JPT1, JSRP1, JUNB, KALRN, KANK1, KANK4, KATNBL1, KBTBD12, KCNB1, KCNB2, KCNC4, KCND3, KCNH1, KCNH2, KCNH8, KCNIP4, KCNJ12, KCNJ2, KCNJ6, KCNN2, KCNN3, KCNQ3, KCNQ4, KCNS3, KDM1B, KDM4C, KIAA0408, KIAA1549, KIAA1671, KIAA1755, KIAA1958, KIF13A, KIF13B, KIF16B, KIF1B, KIF1C, KIF24, KIF27, KIF2A, KIF5C, KIFC3, KIRREL3, KIT, KLF5, KLF7, KLF9, KLHDC3, KLHDC8A, KLHL10, KLHL24, KLHL30, KLHL31, KLHL40, KLHL41, KLRG1, KNOP1, KRABD2, KRABD5, KREMEN2, KSR1, KTN1, KY, LAMA2, LAMA5, LANCL1, LARGE1, LARS2, LAYN, LBH, LCAT, LCMT1, LCNL1, LDB2, LDB3, LDLRAD3, LFNG, LGI1, LGR5, LHCGR, LHFPL3, LHFPL6, LIG4, LIMA1, LIMCH1, LIMK2, LIMS2, LINC02798, LINGO2, LIPC, LIPH, LMBR1, LMO7, LMOD2, LMOD3, LONRF2, LRCH1, LRFN4, LRGUK, LRIG1, LRIG2, LRP2BP, LRP4, LRRC1, LRRC2, LRRC38, LRRC39, LRRC3B, LRRC66, LRRC7, LRRD1, LRRFIP1, LRRFIP2, LRRN1, LRRTM3, LRTM1, LSMEM1, LTBP1, LTBP2, LTK, LUM, LUZP1, LZTS1, LZTS2, MACF1, MACROD1, MACROD2, MAGI1, MAMDC2, MAML3, MAMLD1, MAMSTR, MAN1A2, MAP1A, MAP1B, MAP3K5, MAP3K7CL, MAP3K8, MAP4, MAP4K1, MAP4K3, MAP4K4, MAP6D1, MAP7D1, MAPK4, MAPRE3, MAST2, MAST4, MAT2A, MB, MB21D2, MBP, MCAM, MCOLN3, MCRIP2, MCRS1, MCU, MCUB, MDH1, MDM2, MED12L, MED15, MEF2C, MEF2D, MEIS3, MET, MFAP5, MFGE8, MFHAS1, MFSD2A, MGLL, MGMT, MGP, MGST2, MICAL3, MICU1, MID1, MINAR1, MITF, MKKS, MLIP, MLXIPL, MME, MMP16, MMP25, MN1, MOSPD1, MPC1, MPP7, MPRIP, MPV17, MRAP2, MRAS, MRLN, MROH7, MRPL10, MRPL15, MRPL23, MRPL35, MRPL41, MRPL50, MRPS25, MRPS5, MRPS6, MRRF, MSANTD3, MSANTD4, MSH4, MSI2, MSMO1, MSRB3, MSS51, MTBP, MTCL1, MTERF2, MTFMT, MTFR1L, MTHFR, MTLN, MTMR1, MTSS1, MTSS2, MTTP, MTURN, MUSK, MUSTN1, MXRA7, MYBPC1, MYBPC2, MYBPH, MYEF2, MYF6, MYH14, MYH15, MYH3, MYH7, MYH7B, MYH8, MYL1, MYL11, MYL12A, MYL4, MYL5, MYL6B, MYL9, MYLIP, MYLK3, MYLK4, MYMK, MYO10, MYO16, MYO18A, MYO18B, MYO1C, MYO9A, MYOD1, MYOF, MYOG, MYOM1, MYOM2, MYOM3, MYOT, MYOZ1, MYOZ2, MYPN, MYSM1, MYT1L, N4BP2L2, N4BP3, NAA11, NAA25, NACA, NACC2, NAV2, NBEA, NBPF20, NCALD, NCAM1, NCAPD3, NCBP2AS2, NCKAP5L, NCOA1, NDRG2, NDUFA8, NDUFAF5, NDUFB5, NDUFV3, NEB, NECAB3, NECTIN1, NECTIN3, NEFM, NEK10, NELL2, NES, NETO2, NEURL1, NEURL2, NEXN, NFAM1, NFASC, NFATC3, NFE2L1, NFIB, NFKB1, NFKBIA, NHSL2, NHSL3, NIBAN1, NIN, NIPAL2, NIPSNAP3A, NKAIN2, NKAIN3, NKAIN4, NMNAT1, NMRK2, NNAT, NNT, NOC3L, NOL3, NOMO1, NOMO3, NOTUM, NOX4, NOXA1, NPAS1, NPDC1, NPEPPS, NPLOC4, NPNT, NR2E3, NR2F1, NR3C2, NR4A1, NR4A3, NRAP, NRDC, NRG3, NRIP1, NRK, NRP1, NSF, NT5DC1, NTMT2, NTN1, NTN4, NTRK3, NUDT13, NUP42, NUP62, NXN, OARD1, OBSCN, OBSL1, OCIAD1, OGT, OIT3, OLA1, OLFM2, OLFML2B, OLFML3, OMA1, ONECUT2, OPA1, OPN3, OSBP2, OSBPL2, OSBPL3, OSBPL7, OTUD4, OVCH1, OVCH2, OXTR, P2RX1, P2RX5, P2RX6, P2RY12, P2RY14, P4HA3, PAAF1, PABIR2, PABPC4, PABPN1, PACSIN1, PACSIN3, PADI2, PAFAH2, PAK3, PAK5, PALLD, PALM2AKAP2, PALMD, PAMR1, PAN2, PANK1, PARD3, PARD3B, PARP14, PARP9, PARVA, PAX7, PBX1, PBX3, PBXIP1, PCDH11X, PCDH11Y, PCDH15, PCDH17, PCDH9, PCDHGA10, PCDHGB6, PCGF5, PCNT, PCSK2, PCSK6, PDE1A, PDE4C, PDE4DIP, PDE9A, PDGFA, PDGFRA, PDLIM3, PDLIM5, PDLIM7, PEBP4, PEG3, PERP, PFKFB1, PFKM, PFKP, PFN2, PGBD5, PGCKA1, PGF, PGM5, PGP, PHACTR1, PHC2, PHF7, PHLDA3, PHLDB2, PI15, PIAS2, PIEZO1, PIEZO2, PIK3C2B, PIP5K1A, PITX2, PKHD1, PKIA, PKM, PLA2G12B, PLA2G4C, PLA2R1, PLAAT1, PLAC1, PLAT, PLAU, PLCD3, PLCD4, PLCE1, PLCL1, PLCL2, PLEC, PLEKHA1, PLEKHA2, PLEKHA6, PLEKHA8, PLEKHG2, PLEKHG3, PLEKHG7, PLEKHH1, PLGLB1, PLGRKT, PLPP7, PLPPR1, PLXDC1, PLXNB2, PLXNC1, PM20D2, PMAIP1, PNISR, PNKD, PNMA8A, PNN, PNPLA3, POLR2J3, POPDC1, POPDC2, POPDC3, POU2AF3, PPARD, PPARG, PPARGC1A, PPARGC1B, PPFIA4, PPFIBP2, PPM1A, PPM1E, PPM1H, PPM1L, PPME1, PPP1CA, PPP1R12B, PPP1R14B, PPP1R14C, PPP1R3A, PPP1R3C, PPP1R3E, PPP1R9A, PPP2R3A, PPP2R3B, PPP3CB, PRADC1, PRAG1, PRDX6, PREX2, PRICKLE2, PRKAA2, PRKACA, PRKAG2, PRKAG3, PRKAR1A, PRKCB, PRKCH, PRKCQ, PRKG1, PRKN, PRNP, PROX1, PRR16, PRRG1, PRRT4, PRRX1, PRUNE2, PSEN2, PSMD5, PTCHD4, PTDSS2, PTGDS, PTGES3L, PTGFR, PTP4A3, PTPN2, PTPN21, PTPRC, PTPRD, PTPRG, PTPRK, PTPRN2, PTPRO, PTPRQ, PTPRT, PTX3, PUDP, PURB, PXDNL, PXN, PYGM, PZP, QKI, QRSL1, QTMAN, RAB11FIP3, RAB2A, RAB3C, RAB40B, RABGGTB, RAD17, RAD23B, RAD51B, RAET1E, RALGPS1, RALGPS2, RALYL, RAMP1, RANBP10, RAP1GDS1, RAP2C, RAPGEF1, RAPSN, RARB, RASAL2, RASGRF2, RASGRP2, RASSF3, RASSF4, RBFOX1, RBFOX3, RBM20, RBM24, RBM38, RBMS3, RBPJ, RCL1, RCSD1, RDH13, RDH5, REEP1, RELL1, RELN, REPIN1, RERG, RFLNB, RFTN1, RFX4, RGS13, RGS7, RHBDF1, RHBDL1, RHBDL3, RHOBTB2, RHOU, RIF1, RILPL1, RIN2, RIOK3, RIPOR2, RNF114, RNF122, RNF125, RNF144B, RNF217, RNF6, RNPC3, ROCK1, ROR1, RPH3AL, RPS27L, RPS6KA3, RPS6KA5, RPS6KB1, RPS6KL1, RRAD, RRAGD, RRAS2, RREB1, RTL1, RTL8A, RTL8C, RTN1, RTN2, RTN4, RTN4IP1, RUNX1, RUSC2, RWDD3, RXRG, RYR1, RYR2, RYR3, SAE1, SAMD12, SAMD4A, SAMD8, SATB1, SAXO1, SBDS, SBK1, SCAF11, SCN3A, SCN3B, SCN4A, SCN5A, SCN7A, SCT, SDHA, SDK1, SDK2, SEC14L1, SEL1L3, SELENOW, SEMA3E, SEMA6C, SEMA6D, SEPTIN11, SEPTIN4, SERINC2, SERPINB12, SESN1, SETD3, SETD7, SEZ6L, SFMBT2, SFRP2, SFTPD, SGCA, SGCB, SGCD, SGCG, SGIP1, SGMS1, SGSM2, SH2B2, SH3BGR, SH3PXD2A, SH3PXD2B, SH3RF2, SHANK1, SHC3, SHD, SHISA2, SHISAL1, SHLD1, SHROOM3, SHTN1, SIK3, SIKE1, SIM1, SINHCAF, SIPA1L2, SIRPA, SIVA1, SLAIN1, SLC15A2, SLC15A4, SLC16A10, SLC16A6, SLC17A5, SLC1A2, SLC1A3, SLC20A1, SLC20A2, SLC22A1, SLC22A23, SLC24A2, SLC24A3, SLC24A5, SLC25A16, SLC25A18, SLC25A29, SLC25A4, SLC28A2, SLC29A2, SLC2A3, SLC2A4, SLC2A5, SLC30A10, SLC35F1, SLC35F3, SLC35F4, SLC35G1, SLC36A1, SLC3A1, SLC44A2, SLC44A3, SLC45A2, SLC4A3, SLC4A4, SLC5A1, SLC5A3, SLC5A4, SLC66A2, SLC6A13, SLC6A16, SLC6A6, SLC6A8, SLC7A2, SLC7A5, SLC7A8, SLC8A1, SLC8A3, SLC9A2, SLC9A7, SLC9C1, SLCO3A1, SLCO5A1, SLFN11, SLIT1, SLIT2, SLN, SMAD1, SMAD3, SMAD9, SMARCD3, SMC6, SMG5, SMPDL3A, SMPX, SMTN, SMTNL2, SMYD1, SNAP23, SNAP91, SNCAIP, SNRNP35, SNRNP70, SNTA1, SNTB1, SNURF, SNX18, SNX21, SNX25, SNX7, SOHLH2, SORBS1, SORBS2, SORCS1, SORCS2, SORT1, SOX11, SOX6, SOX7, SPAG6, SPARC, SPATA12, SPDYE2, SPEG, SPON1, SPON2, SPTAN1, SPTB, SPTBN1, SPTBN4, SPTBN5, SRGAP1, SRGAP2, SRGAP2B, SRGAP2C, SRL, SRPK3, SSPN, SSUH2, ST6GAL1, ST6GALNAC2, ST6GALNAC3, ST7, ST8SIA2, ST8SIA4, ST8SIA5, STAC, STAC3, STAMBPL1, STARD13, STARD7, STIM1, STIM2, STK10, STK25, STK3, STMN2, STN1, STON2, STOX2, STRIP2, STRN3, STS, STUM, STX16, STXBP3, STXBP5L, STXBP6, STYXL2, SUCLA2, SUCLG1, SUMF1, SUPT20H, SUPT7L, SVIL, SWI5, SYN2, SYNGR2, SYNJ2, SYNPO2, SYNPO2L, SYPL2, SYT11, SYT14, SYT2, SYT6, SYT9, SYTL2, SYTL3, TAC1, TACC2, TAF12, TAMALIN, TANC1, TANC2, TANGO6, TBC1D1, TBC1D12, TBC1D2, TBC1D4, TBC1D5, TBC1D9, TBL1XR1, TBX1, TBX15, TBX3, TCAP, TCEA3, TCEAL1, TCERG1, TEAD1, TEAD4, TECRL, TENM1, TENM3, TENT5A, TET3, TEX14, TEX2, TFB1M, TFCP2, THBS2, THBS4, THRB, TIGD4, TIMM21, TIMM8B, TIMMDC1, TLCD4, TLL1, TLN2, TMC6, TMCC1, TMCC3, TMEFF1, TMEFF2, TMEM108, TMEM117, TMEM120B, TMEM131, TMEM131L, TMEM132A, TMEM132B, TMEM140, TMEM161A, TMEM164, TMEM168, TMEM176B, TMEM178A, TMEM182, TMEM205, TMEM233, TMEM255A, TMEM26, TMEM38A, TMEM38B, TMEM65, TMEM94, TMOD1, TMT1A, TMT1B, TMTC1, TMTC2, TNFAIP2, TNFRSF12A, TNFRSF21, TNFSF4, TNIK, TNK2, TNKS2, TNNC1, TNNC2, TNNI1, TNNI2, TNNI3K, TNNT1, TNNT2, TNNT3, TNPO1, TOB1, TOM1L2, TOP6BL, TOR1AIP2, TOX3, TP53BP2, TP53INP2, TP53TG5, TP63, TPCN1, TPD52, TPD52L1, TPM1, TPM2, TPM3, TPMT, TRAF6, TRAK1, TRAPPC10, TRDN, TRIM16, TRIM36, TRIM38, TRIM44, TRIM45, TRIM54, TRIM55, TRIM62, TRIM63, TRIM69, TRIM7, TRIM72, TRMT13, TRPA1, TRPC4, TRPM4, TSHZ2, TSHZ3, TSPAN12, TSPAN3, TSPAN33, TSPAN5, TSPAN7, TSPAN8, TSPAN9, TTC9, TTN, TUBA1A, TUBA4A, TUBB3, TUBB6, TUT4, TVP23A, TXLNB, TXNIP, TXNL1, UBAC1, UBAC2, UBE2D2, UBE2E2, UBE2G1, UBE2G2, UBE2H, UBE3A, UBR3, UCK2, UCP2, UGP2, UNC13A, UNC13B, UNC13C, UNC45B, UNC79, UPF3A, UPK3BL1, UQCR11, UQCRC2, USF3, USP13, USP2, USP20, USP25, USP28, USP4, USP53, USP6, UST, UTP11, UTY, VAMP8, VASH2, VASP, VAV3, VAX2, VCAN, VCF1, VDAC2, VDAC3, VEGFC, VGLL2, VMA21, VPS52, VSIG10L2, VSIR, VSTM4, VWA5A, VWCE, WDR44, WIPF3, WIPI1, WSCD1, XIRP1, XIRP2, XKR4, XPO4, XRCC3, XRCC4, YBX3, YIPF7, YPEL1, YTHDF3, ZBED3, ZBED5, ZBTB18, ZBTB43, ZC2HC1C, ZCCHC24, ZCCHC4, ZDHHC11, ZDHHC11B, ZDHHC2, ZEB1, ZEB2, ZFHX3, ZFP62, ZFPM2, ZFTRAF1, ZIC1, ZMAT3, ZMAT4, ZNF106, ZNF107, ZNF124, ZNF146, ZNF195, ZNF232, ZNF253, ZNF260, ZNF274, ZNF280B, ZNF280C, ZNF283, ZNF331, ZNF382, ZNF383, ZNF385B, ZNF385C, ZNF397, ZNF41, ZNF431, ZNF436, ZNF44, ZNF470, ZNF480, ZNF528, ZNF536, ZNF555, ZNF556, ZNF565, ZNF568, ZNF573, ZNF586, ZNF609, ZNF655, ZNF692, ZNF736, ZNF749, ZNF804A, ZNF808, ZNF852, ZNF91, ZNRF1, ZNRF2, ZNRF3, ZSCAN30, ZSWIM6
